Paper: PMC6107315
Gene lists read by software from the paper's tables and supplementary files (Rummagene). Names were converted to human gene symbols, whatever the organism studied; row order is not kept.

Column: v1.xml-Table_2-Variable
Genes (10): BCOR, MLH1, AKT1, ELF3, KRAS, MPL, APC, PPP2R1A, CSF3R, SDHC
